Paper: PMC10668494
Gene lists read by software from the paper's tables and supplementary files (Rummagene). Names were converted to human gene symbols, whatever the organism studied; row order is not kept.

Column: Table_1.XLS-Suppl_Table_S1-Supplementary_Table_S1_The_differentially_expressed_genes_DEGs_in_the_skeletal_muscle_of_growing_pigs_fed_a_lysine_restricted_diet1_2
Caption: restriction. The gene names, descriptions, Ensembl identification numbers, and fold changes are listed in **Supplementary Table S1**  Click here for additional data file
Genes (62): A2M, ACAN, AHSG, ALB, AMBP, APOB, APOC3, APOH, ARID5A, ASNS, ATF5, C3, CARHSP1, CCL16, CD163L1, COL2A1, COL9A1, COMP, CPS1, CYP1A1, CYP2E1, EDIL3, EXTL1, FBXO32, FCGR1A, FGA, FGB, FGG, GADD45A, GC, GSTA1, HAPLN1, HP, HPX, HRG, IBSP, ITGB2, KRT25, KRT27, KRT31, KRT33A, KRT74, KRT80, KRT82, LIPG, MMP13, ORM1, PAH, PCK2, PHGDH, PLG, PRR9, PSAT1, RPP14, S100A3, SERPINC1, SMCO1, TAT, TJP2, TNN, TTR, VTN

Column: fvets-10-1233292.nxml--Gene_symbol
Caption: genes, 46 genes were downregulated, and 34 genes were upregulated (Figure 2). The top 2**5**  The top 25 upregulated genes in the longissimus dorsi muscle of the growing pigs fed a lysine-restricted vs. a lysine-adequate dietKRT74PRR9KRT82KRT31KRT25KRT33AIBSPKRT27S100A3HAPLN1TNNACANCOL2A1MMP13COL9A1EDIL3COMPRPP14PCK2PHGDHPSAT1ATF5EXTL1KRT80ASNS
Genes (24): AHSG, ALB, AMBP, APOB, APOC3, APOH, CCL16, CD163L1, CPS1, CYP1A1, CYP2E1, FGA, FGB, FGG, GC, GSTA1, HPX, HRG, MT1E, ORM1, PAH, PLG, TAT, TTR

Column: fvets-10-1233292.nxml--Symbol
Genes (25): ACAN, ASNS, ATF5, COL2A1, COL9A1, COMP, EDIL3, EXTL1, HAPLN1, IBSP, KRT25, KRT27, KRT31, KRT33A, KRT74, KRT80, KRT82, MMP13, PCK2, PHGDH, PRR9, PSAT1, RPP14, S100A3, TNN
